Paper: PMC7994520 (part 2 of 4)
Source: Rummagene, which extracts columns of genes from supplementary tables. Genes are given as human symbols even where the study used another organism, and not in the table's order.

Column: Table_2.XLSX-nuclear_fraction-Unnamed_27
Genes (425): NUMBL MAP1B TRMT6 JUNB VIM PRKAR2A DNM1L EDC4 G3BP2 EEF1D EXOSC5 RTRAF PPP1R8 ZFHX3 FUBP3 HSP90AB1 ACTN1 XTBD1 PSMC5 TSR1 HSP90AA1 TAF10 SSB NSUN2 RAI14 PYCR1 FOSL1 RBM14 CCT4 FXR1 HNF4A RCN1 DNAJA2 CPSF6 SMARCC1 HSPA5 MAP4 CWC27 DBN1 ATIC SON CCDC93 BRD8 LAMC2 YWHAG GOLIM4 PALLD CFL1 RBX1 ACTR1B BCL7B ARPC5 HNRNPAB IQGAP1 NACA DDX3X IGF2BP1 TOMM40 PUM2 SURF6 CSRP1 STAU2 SNAP23 G3BP1 FKBP4 RNF20 SP3 PSME3 LARP4 CELF1 MAPK1 GOLGA2 NHS ZCCHC8 ERC1 HMGN4 CLTA TSLIG2 POLR2A PHC2 BTF3 SH3KBP1 SEMA3C GIGYF2 EIF3K SMAD2 TSLIG3A CHCHD3 CTBP2 RIOX1 PDIA4 POLR2C UPF1 TRIM27 STRAP TPM4 TOR1AIP1 NEBL UBAP2 YTHDF3 LUC7L ERC2 NDUFA8 HSD17B10 MSI2 PAWR HSPA4 USP7 ACOT9 ATP6V1A IGF2BP3 VDAC2 VCP YBX3 CNOT12 HNRNPH1 ZC3H8 CSTF2 DAXX PNPT1 TJP1 TPM1 OXA1L CNN2 GOLGB1 NLE1 NDUFS8 SQSTM1 C12orf43 HNRNPR SPEN CRIP2 POLR2E RMDN3 NUDT5 DENR CDH2 ECPAS SSBP1 UBAP2L MBD3 TAGLN2 IRF2BPL PIH1D1 INIP LRPPRC RPAP3 ATP6V0A1 OCIAD2 HEXIM1 UFD1 BBX TGM2 SLU7 PSMA3 GNB1 ALKBH5 TUBA1C PFKP HMGA1 HSP90B1 TUBB NOSIP SMTN PEX14 TUFM RFLNB TGFBI BTBD16 PABPC4 YBX1 RSL24D1 RNF213 EIF3I ACTR3 PTGES3 LUC7L2 NDUFV1 ITPRID2 MEPCE EPHB2 FLNB PSMA5 YTHDF2 PGLS PFDN2 NUP214 CTBP1 SCML1 RBBP4 ASH2L FXR2 ARMH3 SHKBP1 DTD1 ACTN4 FUBP1 PRSS23 EIF3H NDUFS1 HNRNPH3 PYCR2 PALM2AKAP2 UTP23 RRBP1 ITGB1 CCDC80 NUP50 DLST AKAP17A WDR12 DDX6 ABI1 P4HA1 IMMT VAPB PPP1R18 PLAU MDH1 KARS1 DNAJC8 PABPN1 POLR2I SRP54 FGD4 RPS5 EPHA2 GPS1 PSMA4 KIFC3 CDK12 PRDX1 TPM2 WDR55 JUN COL5A1 RPL9 LSM14A NDFIP1 RRP15 NELFE SPATS2L CASP7 CTTN DNAJB11 ATP5F1B FOSL2 SSR4 SART3 MORF4L2 ARCN1 TNS1 HNRNPU EIF6 MLF2 CHRAC1 EIF2S1 DCTN2 METAP1 HDLBP PCM1 EIF4G1 PSMB6 LAMTOR1 TPR RPS7 MRM3 CD59 GNAS MSH2 MTMR10 RBMS2 BAG2 NUFIP2 HDAC2 CCN2 DAZAP1 MANF NPM1 RUVBL2 FN1 ETFA NT5E ATXN2L LUZP1 TBL1XR1 COL4A2 PLOD3 RPS21 RBM45 PACSIN2 HSPH1 SUPT5H VASP YWHAB ARPC3 IKBIP ACTG1 PSMC1 KIF20B CAPRIN1 ITGB4 ENAH CREM TUBB3 SLC4A1AP CAPZA2 GATAD2A MNAT1 ZNF207 PSMA2 COL22A1 CKAP4 HNRNPDL UTP14A RBMX YWHAZ IGFBP7 SSR1 SERPINE1 LARP4B ARPC2 CORO2B MAFK NCBP2 PDIA3 COLGALT1 SND1 WDR1 SF3B4 RABL3 ACTB NPLOC4 FAM120A PAFAH1B1 DYNC1I2 CANX YWHAE MYDGF CDK1 ATP6V1D STAU1 NUCLEOLIN SMARCE1 RPL31 PDLIM7 MTHFD1L ACTR1A EEF1B2 MTHFD2 MPRIP MED8 SRP72 DSG2 SFSWAP YTHDF1 PSMA7 SMN1 DYNC1LI1 URI1 RPSA SNRPC GPATCH1 CIRBP CNN3 SCAF11 GORASP2 TUBA4A ATP6V0D1 PRNP LUC7L3 DCTN1 TPT1 PLOD2 DDX1 LRCH1 EML1 GRWD1 SERPINE2 ATP6V1B2 SEC61G ZBTB7A PPIL4 AK2 EIF3G NSMCE4A CALD1 OCIAD1 KMT2A TWF2 ADRM1 CCAR2 PRR14L GBE1 ATXN2 LMNA STIP1 SCFD1 PHRF1 ILK HMGA2 SYNCRIP CAPZB EPB41L2 P4HB MAP7D1 LRRFIP1 SFPQ PPP1R9B HSPA8 PWP1 NCOR2 CEP170 VDAC1 LMNB2 CAPZA1 GNB2 RPLP2 ABCE1 PSMC4 PACSIN3 BLM BAIAP2L1 SYNE1 TXLNA

Column: Table_2.XLSX-nuclear_fraction-Unnamed_33
Genes (580): DDX18 MYOF DSP BUD31 SUPT3H NBN RBBP5 MAZ RPS6 CDKN2AIP TKT MUC5AC DNMT1 ANXA4 RPS13 POLR1B KIN SLC25A6 RPL7 FCF1 FLOT2 BRD4 EMC3 PRC1 COQ6 HDAC1 RPL17 AHNAK SRRM2 NOL8 ZNF638 DDX54 ERMP1 SF3B6 TMEM214 AKR1C3 CD109 SEPTIN7 HACD3 NCAPH2 TRIM25 RRP1 NUP160 CAV2 DAPK1 HSPE1 AKR1B10 AKR1D1 NUP188 EPB41L1 RRP1B RPL23 NOC2L ABLIM1 PSMD3 POP7 NUSAP1 NAT10 ZMAT2 PSMD12 RPL21 WDR46 SRP9 NOL9 NVL TMPO TECR ABCD3 MID1 ANAPC16 DDB2 H1-0 IMP4 UTP11 SFN ZC3HAV1 CBX8 TMEM205 RMP64 CAV1 PPP2CB NUP85 ANP32A OAS3 RSL1D1 PPIA SMC5 DIMT1 PKM NHERF2 TPX2 KDM2A MYEF2 PHF3 SPECC1 NCKAP1 ADAR CENPV SP1 SRFBP1 MYLK DPY19L1 MCM3 MYH9 YWHAH ZNF800 PHF6 CFL2 XRN2 NUP155 ZC3H11A FGF2 NOM1 LGALS7 DMAP1 LSM6 H1-2 SYNPO EXOC2 TRIP12 MUC13 PRPF8 NRF1 CAMK2D SRSF3 ERLIN1 SRBD1 RPS9 CTNNBL1 IARS1 ALDH3A1 ABCC2 RPL34 H1-3 ATP13A1 RPL19 TBL3 S100A10 BAZ1A RPS4Y1 ALDH3A2 DDX56 MAGT1 EXOC7 S100A7 MGST1 AP2M1 CNTN1 H4C1 LSM4 MKI67 PSMD6 NOL6 STAG2 HSPD1 SEPTIN8 SERPINB4 PRPF3 NOP2 SNRPD2 SNW1 HMGN1 GLG1 EMC1 U2SURP COPB2 WDR36 UTRN STRN3 LDHB RPL18A MACROH2A1 SLC25A13 CEACAM6 EHD2 SNRPD1 NUP107 CBLL1 CDC16 SEPTIN11 TM9SF3 BAZ1B CEP290 EML4 DYNLL1 S100A11 DKC1 RTN4RL2 VRK2 DHX37 PLGRKT MYO15B SUPT16H GRAMD1C DDOST S100A8 CKAP5 SNRNP200 SF3B1 ANXA1 GCN1 DCD TFAM EBF2 CASP14 EBP URB2 RPL30 PLCD3 GTF3C5 SNRPE RPL10A MICU1 GEMIN5 GPRC5A RFC1 TBL2 TRAM1 ATAD2 PRPF6 TRMT1L MORF4L1 AAR2 TEX10 VIRMA LMO7 FLII RBM3 GLB1 HKDC1 RPL35 NOC4L ACTBL2 CNOT3 UTP20 PIGK RPS23 ZNF592 RPL15 THOC2 RPP40 SMARCA2 CDC42BPB AGRN PSMD8 SCEL MBOAT7 UBTF CKMT1A SLC25A1 LRRC47 ASPH EIF2B5 TOP2A WDR75 ANP32B SPTAN1 MECP2 BRIX1 RPS4Y2 HDGFL3 AGK CAP1 EPG5 H3C15 CSNK2A2 EIF4G2 IMP3 PDZD11 CFAP20 DNM1 CAVIN2 UBA2 DHX30 DNAJC2 LYAR GTF3C3 RBM28 PBRM1 MVP DDX47 SIN3A SLC25A11 KHSRP RRP8 NOP58 CNOT1 HELLS GTF2I DNM2 AP2S1 SRSF10 GPC1 POLR2B H1-10 HDGF RPL7L1 EIF5B CDC27 GTPBP4 EXD2 ATP2A2 RPS27 PNISR SURF4 NOC3L RPL10 POGZ SMARCA1 DYNC2H1 SF3A2 EMC4 SLC12A2 MED10 PLS1 MELTF NOP10 TCEA1 AGR2 FAU SRP14 CYFIP1 MPG VAPA SUGP2 TXNL4A UTP6 PKP3 HMGB2 GAR1 PRPF38A SF3B3 UTP4 OSBPL8 PGK1 RPL18 POLR1E MCM2 AQR ECT2 PRKDC SEC11A TRIR MED12 GLCE INTS3 USP39 BRI3BP DHX36 RRP12 RPL13 SLC25A5 STEEP1 URB1 BPTF CDH1 MYH10 MGST2 CHD1 COIL VCPIP1 AHCTF1 TLN1 GLYR1 RPL35A GTF3C4 DDX50 STT3B SETD1A DDX24 RPS15A CLASP1 INTS4 UACA SMC4 ITGA6 CTSD SOAT1 UFL1 CHTOP RIF1 BASP1 CSTF3 LLGL2 DEK NOP14 MYO18A ZNF512 MUC5B NHP2 HSD17B11 AKR1C1 LEMD2 TOP2B KIF5B RFC3 PSMD9 CAVIN1 ABCF1 CALML5 KIF22 DDX52 NUP98 NOP56 ATM MCTS1 ALDOC VEZF1 CLIC1 CUL4B LSM8 CDC23 ELOA BST1 RPL7A MTUS1 NCBP1 MICU2 HSD17B12 NOP9 PDS5A RAI1 ITPR3 PHIP SNRNP27 RPS24 GSTP1 RPS27L MCM4 HSPA2 RPS16 NUP210 ALDH1A1 VRK1 CEBPZ RCN2 RCL1 SLC25A3 RPL28 CCDC137 ANXA5 INF2 LRRC59 NQO1 ZNF384 CLDN2 TNS3 RBM34 SEC61B DIS3 FLOT1 LSM7 PAXBP1 RAB1B RPS11 SUZ12 TALDO1 SLC27A2 H1-4 TFIP11 DDX49 IK CUX1 TXN DYNC1H1 RPA3 RBM19 PUM3 RPF2 MYADM NUP205 SYNE2 RPF1 RPRD1B XAB2 DDX31 MND1 ANAPC1 LENG8 MCU XPC SUPT4H1 RPL8 PNO1 PSIP1 LGALS3BP PGD PDCD11 TERF2 LBR NELFB EEF1A2 SLC4A2 RPL6 GPI ZFPL1 CTPS2 MCM3AP PPAN CDC40 G6PD FEN1 RPL14 SQOR CHD4 SRPK2 ALDH3B1 ESYT2 DRG1 STOM RPL38 GLE1 ABTB3 AP3B1 USP3 NSMCE1 SMARCA5 DDX21 RPL13A CRNKL1 SLC3A2 THOC6 BMS1 DOCK5 RANBP2 ADNP GTF3C1 DYNLL2 EXOC5 CAST HMGB3 TMEM43 HEATR1 CXXC1 NUMB RAE1 BYSL BRD3 PDLIM1 MYBBP1A SYNPO2 ERCC3 TM9SF1 PDS5B H1-5 WDR3 MGST3 SNRPA SYMPK MYO1E SYF2 FDXR ORC3 HP1BP3 DHX9 CPSF1 AFG3L2 CD2AP SLC39A10 ATP6V0C EPS8 HSPA9 RPL24 TRRAP PAK4 CCDC124 PARP1 NSD3 RRP7A RER1 PAK1IP1 CHAMP1 PES1 ABCC1 S100A9 POP1 PWP2 RPL37A NUP93 RPL27

Column: Table_2.XLSX-supernatant_fraction-Unnamed_3
Genes (560): EPHA2 USP14 RPL5 VCP CNDP2 UBA2 HNRNPM B4GALT5 PDLIM1 PEBP1 SCG2 MARCKS SERPINB1 RPL24 COL22A1 TWF2 COPB2 DCTPP1 PRDX5 PSMC2 PSMB2 DNAJC9 YWHAH PSMD6 RPL12 SPTAN1 NUTF2 SNRNP200 DNM1 HNRNPL NNMT LMNA LTA4H YWHAB HSPB1 PRDX6 COL5A1 SERBP1 ACP1 NAXE ACTR3 CDC37 PSMD1 PDCD5 FLNA RANBP1 TMOD3 NARS1 CAST CLTC SEMA3C U2AF2 IGFL1 PCMT1 SDC4 GNPNAT1 AHCY HNRNPD FARSA KPNA4 LMCD1 WARS1 RCC2 EIF3A NSFL1C H1-2 RAB5C DCTN2 CLIC4 CNN3 RPS2 STMN1 YWHAQ PGAM1 FKBP3 CYRIB ALDOA GLOD4 PPP2R1A LIF KPNB1 S100A6 ACTN1 EHD1 SPAG9 IMPDH2 NUDT5 EPHB2 HDGF CCT6A PLAT KHDRBS1 CSRP1 DYNC1I2 RPL23 PTBP1 LASP1 PTPRF PPM1G DPYSL2 TPI1 COL4A2 CD59 RPL15 TES COPS3 CSTB LGALS1 NRG1 HSP90AA1 AKR1C2 YWHAE MAP4 SULF2 CAPN1 HSPA4 HMGCS1 BLVRB CALM3 GSR LRP11 HTRA1 IQGAP1 SERPINE2 COL4A1 RACK1 MCM2 XRCC5 CAPNS1 PSMD4 TBCA ACTN4 KPNA2 NUCLEOLIN MMP9 TARS1 ADH5 KLK6 PARK7 PAFAH1B1 VASN AKR1B10 EIF6 HSPH1 GLB1 GREM1 SEPTIN10 BASP1 PPIA CAP1 PABPN1 PRDX3 STRAP AARS1 HNRNPU LFNG SH3KBP1 GDF6 UBA1 GLRX3 PLEC ALDH3A1 GCLC KATNAL2 ANXA4 KARS1 RPS9 PSME3 PSMB4 CDK17 PSMB5 IGFBP4 CHORDC1 TIMP2 NID1 IGFBP5 EIF3M CCT7 GPI RPL29 ILF3 ANP32E RPS3A VAT1 ACLY TPM3 TUBA4A HNRNPK TMPO CPPED1 TP53I3 SEC13 MSN LGMN RPS8 SYNCRIP RNH1 FLII EIF3J NPTX1 GDI2 GPC6 MAP1B CORO1C LDHB CAPZB LTBP3 RPL9 PRMT1 RPS12 PSMC3 CMPK1 SLC2A1 ALDH1A1 ALDOC ACTR1B COL7A1 H4C1 ST3GAL1 PA2G4 TPM4 LAMC2 CCT3 ARPC2 PTGR1 ANP32B SSB HLA-A PSMA3 TPM1 GDI1 MMP2 TGM2 PPA1 PLAU MDH1 AKR1C3 TMSB10 VCL ITGA3 CCDC158 RNPEP RANGAP1 FEN1 ENO1 GAPDH SERPINE1 PSMB1 NQO1 BLVRA TPD52 MAPK1 HPRT1 PSMC1 QPCT ARPC5 EIF4H PDXK RPS14 PDGFB EEF1B2 RPS7 PCBP1 PLAUR RPS3 RPS5 IL11 TGOLN2 INHBA GFUS KTN1 MIF WDR1 CAPZA1 RPL23A CROCC OLA1 SRC PGK1 RPL11 EIF2S1 TUBB LTBP4 ANXA3 NUDC CFL1 MFGE8 PSMG1 RPL30 SFN SPTBN1 PKM LTBP1 PAICS S100A4 CCDC80 AHSA1 AKAP12 TBCB ACOT7 EFNA1 ANGPTL4 PYGB RUVBL1 CD81 RDX CBR1 FSTL1 YWHAZ ARHGDIA PSMA6 ITGB1 FKBP4 SKP1 EEF1G GLG1 COASY KYNU HNRNPA2B1 PFAS ESD OTUB1 ARPC3 SEPTIN7 RAD23B MDH2 QSOX2 MAPRE1 NACA B4GALT1 CRYZ PYGL SAE1 SLIT3 HNRNPA3 CLIC1 PGLS DYNC1H1 HNRNPR IARS1 DBI UCHL1 TIGAR PFKL TUBB3 PDCD6IP CDH4 PSMB6 ACTB PSMA1 CCT2 GLO1 PPP1R7 HMGA1 GOT1 PCDH1 STC1 GSTP1 TMSB4X PSMB7 UGDH PSMC6 ZYX HSPA9 CPLX2 PHGDH RPL10 LARS1 HSPA8 TALDO1 PDLIM5 PTGES3 XYLT1 APEX1 NPC2 RAN HNRNPF SRSF2 PPP5C MVP RPL3 CAPN2 DDX17 PGD RPLP1 EIF3L PFKP NAMPT DCBLD1 PGP ADSS2 CAD ME1 EIF5 RPL18 TRIM28 PRDX1 FSTL3 JPT1 PTPRK MAT2B CDV3 CHST11 GALNT18 SPOCK1 PSME1 CCT4 RARS1 ANP32A SUB1 UBE2K CALU ATIC CCN1 TXNL1 PSME2 KRT18 C1QBP GCLM FASN VPS26A EIF3F CCT5 PSMA5 CFL2 YWHAG AHNAK SPR SRSF1 G6PD LTBP2 RPS25 UGP2 ERH EZR PFN1 PSMC4 NANS RPS6 VIM MYL6 RPL10A ANXA1 NPM1 BMP1 CLSTN1 MTHFD1 STIP1 PSMD12 CORO1B RPLP2 ADAM19 JAG1 SEMA7A SEPTIN9 EIF4A1 HSPE1 MATN3 HAPLN3 GSPT1 SERPINB9 HSPD1 NRCAM TPT1 GSS PLIN3 AKR1B1 XRCC6 EIF4A3 EIF4G1 CLTA UBE2V1 CBR3 IGFBP7 CDH2 RPL6 MAT2A RHOA TCP1 TGFBI EEF2 FARSB NME1 VEGFA PCNA ANXA5 EIF3K CRTAP PLS3 RSU1 PNP FSCN1 LAMB3 TKT RHOC RPSA C19orf33 RPL4 IPO7 RPL22 MYH9 EDF1 CAND1 PSMD11 PLOD2 THBS1 USP5 SBDS RUVBL2 CCN2 PRMT5 PSMA7 SFPQ DARS1 TXNDC17 PSMC5 SND1 SF3B3 TAGLN FDPS NRP2 CSE1L PSAT1 LDHA UBA6 SRM ETF1 SRPX CTPS1 FLNB ARPC1B HARS1 PCBD1 CCT8 RPS11 NONO G3BP1 TAGLN2 FKBP1A VCAN CCBE1 SRP68 NAP1L1 PSMD2 ACTG1 RPS16 IPO5 DHX9 TNFAIP6 ARL3 DBNL HSP90AB1 CACYBP RPL7A MTPN AKR1D1 AMIGO2 EEF1D PGM1 IDH1

Column: Table_2.XLSX-supernatant_fraction-Unnamed_9
Genes (163): PCOLCE2 APOH FGL1 SEMA3B CASP14 MELTF SRGN CCN5 PCSK5 OLFML3 PROS1 TGM3 YIPF3 PAPOLA FAT1 TSKU AREG APLP1 SVEP1 DCBLD2 CEMIP2 PPT1 GCNT3 CFB EFEMP1 RNASET2 ST8SIA4 CTSD CD109 COL12A1 IGFBPL1 THAP5 CDH13 MST1 PDGFD NTS VWA1 B4GALT4 GM2A DMBT1 FSTL4 RBP4 KPRP GALNT7 PCSK9 C1S F10 RARRES1 INSL4 IL1RAP FGG NCAM1 C5 VTN CP IGFBP1 ATP6AP1 GOLM1 LAMC1 COMP LCN2 PIP TWSG1 PKDCC SEC24A CADM1 BCAM IGF2R S100A7 SERPINH1 ASPH THBS4 ADAM10 NRP1 CANT1 CDH5 CUTA DKK1 C1QTNF1 CHGB CPA4 SERPINI1 MINPP1 LAMB1 B4GAT1 COL2A1 FGA CSTA CHGA RNASE4 IGFBP6 GAA CTSF C3 MUC5AC FRAS1 C1R MAP2K1 MMP7 IGFBP3 CACNA2D1 FMOD FUCA2 DKK3 SPP1 AMBP MUC5B FGFR4 FAM20C CXCL5 HAVCR1 PPIE KIF23 CDSN ADAM9 CLU ICOSLG CA12 COL6A1 FBLN1 B2M NID2 CRIM1 FAM3C FCGBP FGB GAL3ST1 AGRN F5 CFD RTN4RL2 INHBB ADAM15 ATRN TOLLIP NUCB2 PCSK6 CALML5 PPIC HSPG2 CNTN1 SEZ6L2 LAMA5 HABP2 EEF2K NUCB1 GPC1 CTSV CFH UFD1 SPINT2 CST3 CTSC H6PD ADGRG6 RCN3 GLA PAM SNAPC2 GMPS CTSS COL1A2 PROCR

Column: Table_2.XLSX-supernatant_fraction-Unnamed_15
Genes (57): LIF NAMPT RACK1 SPTAN1 LRP8 ACLY H6PD RPS3 SH3KBP1 PTGES3 PSAT1 HSPB1 C1QBP SERPINH1 CALU EIF4A1 SND1 CFL2 STC1 CAND1 JAG1 RUVBL1 POFUT4 PA2G4 RAD23B FEN1 FKBP3 STIP1 RAB5C DNAJC3 PFKP PLAUR RUVBL2 CHORDC1 CCT5 FSTL4 DHX9 PSMC2 RHOC ADSS2 OTUB1 AREG TGM2 TUBB3 LAMC2 CACYBP ANP32B RPL10A FKBP4 GOT1 CCT2 GART RPS16 SCG2 TXNL1 ETF1 SERPINE2

Column: Table_2.XLSX-supernatant_fraction-Unnamed_21
Genes (28): PCDH1 FGG FGA HABP2 KPRP MATN2 FGB C1S SEMA7A KLK6 BLOC1S2 TSKU SVEP1 C1R ACAT2 EFNA1 RNASE4 APRT ADAM15 PKDCC COMP CP THAP5 RPL4 CFB CFH INHBA COL22A1

Column: Table_2.XLSX-supernatant_fraction-Unnamed_27
Genes (610): PDLIM5 PSMA3 AGA GALNT18 PDIA6 ESD TCP1 CHORDC1 SERPINE1 PSMD1 PDCD5 HNRNPU MAP1B ARPC4 HNRNPF PLS3 CMPK1 AKAP12 HNRNPM NPC2 NARS1 BLVRB NONO AARS1 CSTB AKR1C3 PSMA1 TWF2 ACOT7 CAST SPR TAGLN CFL1 PFAS RSU1 FSTL1 PSMD4 CCT7 FLII SPTBN1 U2AF2 PSMD2 HSPD1 CFL2 CDH4 EDF1 PARK7 FKBP4 MMP2 CD44 RPL24 RPS9 PGK1 ARPC5 EEF1E1 PAICS GSTO1 NNMT EIF3L NME1 VAT1 UCHL1 PFKP VPS26A APEX1 RPL11 TPM1 DTYMK BMP1 PSME3 PDCD6IP GNB1 MYL6 GPI PSME1 DCTN2 RPS2 NRG1 EIF4H GREM1 MYH9 RPS4X NPTX1 RPS24 TPD52 RPS8 ENO1 NSFL1C VCAN VGF PPP2R1A UBA2 RAN FST COL22A1 DCBLD1 EIF3K OLA1 NUCLEOLIN PCMT1 MAT2B HNRNPA2B1 RPLP1 JAG1 WDR1 RPS11 DNAJC3 EZR SBDS PCBD1 GDI2 ARPC3 BZW1 BLOC1S2 VPS35 AKR1B1 RAB5C MARCKS CRYZ TBCB ARHGDIA MTHFD1 ANGPTL4 PGP CCT6A MVP CAD EPHB2 RPL10 CCT8 NACA PLAUR PRDX5 SFPQ AKR1B10 SEPTIN9 PAFAH1B2 PSMB6 CCN2 TIMP2 LACTB2 EIF2S1 ACLY GSR NAMPT TGFBI PSMD9 PA2G4 SDC1 USP14 LAP3 TGM2 PTPRK RUVBL1 HSPA8 DNAJC9 FKBP3 ANP32B ACTR3 FEN1 SRC PSMG1 RHOC NAP1L1 TARS1 PGD SND1 KARS1 PSMB2 AMIGO2 DNM1 CHST11 CCDC124 CDV3 SCG2 DSTN HSP90AA1 CDH2 TALDO1 GDF6 KPNB1 RNH1 CNN3 VCL FAM50A HNRNPK COTL1 FABP5 STMN1 EEF1B2 RPL17 PEBP1 RPL15 PFKL GSTP1 TUBA4A PLAT TKT EIF3M ARPC2 DYNC1H1 GAPDH IL11 RPL27A LIF TPM4 RPS13 MAPK1 LGMN LGALS1 PLAU AHSA1 CRTAP CDC37 RPL23A SFN MSN INHBA CNDP2 NANS CALU GLOD4 PREP BAG3 HSPB1 LTBP3 HLA-G IDE CAPZB CACYBP DDX17 RPS12 CAPG EIF6 IGFL1 HMGA1 EIF4G1 HNRNPR GFUS ALDH3A1 SRPX PYGL EIF3J YWHAZ ANXA1 PSMC2 YWHAQ ARL3 LTBP1 MDH1 PSMB5 PYGB PSMB4 IMPDH2 ACTN1 NID1 C19orf33 RPL12 CCT4 RUVBL2 NPM1 TMOD3 LAMB3 RDX TP53I3 ANXA5 PCBP1 SRSF1 SULF2 VASN G3BP1 PSMC1 PGM1 CAPN2 PDLIM1 HSPA9 GCLC HNRNPD PLEC ANXA3 CCDC158 RPS17 LRRC47 PRMT1 SNRNP200 CSE1L ST3GAL1 XRCC5 CORO1B GLRX3 CCBE1 CBR3 NUTF2 GLO1 MAPRE1 QPCT TUBB UBA1 CORO1C EHD1 CCN1 CLTC CLIC4 SDC4 TMSB10 PCDH1 DCTPP1 NUDC SSB NQO1 S100A6 RPS7 PSAT1 EIF5 GLB1 SH3KBP1 PRNP FARSA TAGLN2 VEGFA ADSS2 SAE1 KPNA2 EIF4A1 RACK1 UBE2V1 ACTG1 ATIC TOR1B PSMC3 CLTA SEMA7A TPM3 SPAG9 PTGES3 HPRT1 CD81 LRP8 S100A4 CAND1 KYNU FSTL3 PEPD CALM3 ACAT2 CDK17 XRCC6 AKR1C2 NAXE SEPTIN10 RNPEP COPB2 XYLT1 CPPED1 ACP1 COPS3 AKR1A1 EEF1D STRAP YWHAB AHCY HSPA4 PRDX1 OTUB1 NRCAM PSMC4 PGLS STC1 HSPE1 PRDX2 UGDH QSOX2 FDPS SEPTIN7 FKBP1A CYRIB PMM2 LDHA SLC3A2 RHOA COL7A1 RANGAP1 PGAM1 EEF1G SERPINE2 BLVRA EIF4A3 ANXA4 CCT5 HMGCS1 CROCC PSME2 RPL30 NRP2 PRMT5 PAFAH1B3 AKR1D1 YWHAE HTRA1 SPTAN1 PDGFC ANP32A PNP GSPT1 LYPLA2 TMSB4X PSMD12 ZYX UBE2G1 XPNPEP1 TPI1 SEMA3C RPL3 NUDT5 ALDH9A1 SERPINB9 CAP1 S100A11 HNRNPL SRM COASY SRP68 GFPT1 CD9 MAT2A HSPH1 SLIT3 ACTR1B TBCA PPIA RPL8 RPS25 AHNAK PPA1 GART TXNDC17 HDGF USP5 CAPN1 PPP5C LTA4H TXNRD1 RPS5 LAMC2 GBA1 SERPINB6 GPC6 UBA6 ALDOC JPT1 HARS1 PLOD2 IPO5 RPL7 MIF LASP1 MMP9 RPL23 PSMB7 PKM CBR1 ALDH1A1 PTPRF PSMA6 FSCN1 RPL18 PPM1G FARSB UGP2 DBI PLIN3 IGFBP4 PIR EIF3A CCDC80 YWHAH GCLM CLIC1 RPL6 ARPC1B UBE2K PRDX6 HEBP2 LMCD1 MDH2 RPS3 PSMA5 ADAM19 PTGR1 RARS1 RPL29 CPLX2 FLNA RPS14 CCT3 POFUT4 PSMC5 TRIM28 GNPNAT1 PSMC6 CSRP1 THBS1 PHGDH PCNA PSMB1 RPLP2 VLDLR SYNCRIP DARS1 ILF3 ECM1 ACTB SPOCK1 EEF2 TUBB3 RANBP1 PPP1R7 HNRNPA3 FLNB SERPINB1 EIF2S2 RPL19 RPS3A COL4A2 SERBP1 VIM ITGB1 ALDOA IQGAP1 RAD23B RPL22 COL5A1 EPHA2 ITGA3 KPNA4 TPT1 LTBP2 RPS6 MATN3 IARS1 EIF3F SMS WARS1 FASN PSMA7 HLA-A TXN ADH5 PAFAH1B1 STIP1 COL4A1 CAPNS1 TIGAR CAPZA1 RPL5 GDI1 HSP90AB1 KATNAL2 SOD1 GSS B4GALT1 PFN1 TLN1 MAP4 ETF1 RPL7A SEC13 PDXK MTPN G6PD VCP MCM2 GMFB RPSA SLC2A1 DHX9 YWHAG SKP1 LDHB ANP32E CTTN RCC2 TNFAIP6 CTPS1 ACTN4 PSMD6 IGFBP5 IDH1 DYNC1I2 TXNL1 SUB1 SRSF2 LARS1 RPL9 C1QBP RPL10A RPL4 RPS16 TES PRDX3 PSMD11 IPO7 GOT1 CCT2 DPYSL2 CD59 IGFBP7 ME1 KTN1 DBNL

Column: Table_2.XLSX-supernatant_fraction-Unnamed_33
Genes (214): OSMR EPDR1 CACNA2D1 COL2A1 F5 SVEP1 FAM3C KPRP COL5A2 B4GALT4 TGOLN2 DNTT FUCA2 MINPP1 NEU1 PPT1 MMP7 ASAH1 FN1 FCGBP CDH13 HABP2 ADGRG6 CADM4 TGM3 PSAP PKDCC THAP5 HSPG2 COL6A2 BCAM SBSN ST8SIA4 CADM1 SRGN UFD1 COL12A1 C1QTNF3 CASP14 EEF2K B2M DKK3 C3 RNASE4 PAPPA SLPI GALNT10 CFD DAG1 FGA GM2A FSTL4 IFI30 IGF2R GSN GNS SDF4 ADAM10 GCNT3 CEMIP2 PTMS NUCB2 AREG COCH FAM20C GAL3ST1 PCOLCE2 GALNT7 MAP2K1 CTSZ MATN2 ATP6AP1 INSL4 RTN4RL2 EPPK1 VWA1 GGH LAMC1 PPIE COL1A2 COMP PCSK6 NTS KIF23 LAMA5 INHBB YIPF3 GRN ICOSLG AMBP EFNA1 IGFBP2 GNPTG COL6A1 PROCR AGRN SEZ6L2 MUC5AC IGFBP1 NRP1 APOM IGFBP6 THBS4 CTSD CANT1 TDRD7 PPIC FBLN1 LYZ GPC1 DCBLD2 CPA4 KIF20B ATRN FAT1 ADAM9 APLP1 TWSG1 RCN1 VTN SERPINI1 CDH5 CTSS FBN2 LCN2 CUTA PRCP CRIM1 NUCB1 CNTN1 FGL1 MUC5B APOH DSP NID2 RBP4 CLU C1R CFH CTSV RCN3 PAM IGFBP3 SMOC1 CTSA DMBT1 C1QTNF1 OLFML3 MELTF LMAN2 FMOD RNASET2 IL1RAP FURIN PCSK9 FRAS1 GAA NCAM1 LEPR CHGB CTSC APOB CP DCD PDGFD FGFR4 B4GAT1 LRP6 CFAP44 SEMA3B SNAPC2 CSTA FGG GOLM1 ADAM15 PCSK5 CCN5 CHGA PCSK1N CA12 F10 SERPINH1 ASPH HAVCR1 MST1 CTSF EXT2 PTPRJ AGR2 IGF2 B3GAT3 TSKU ADAM17 C5 FGB IGFBPL1 F2 PROS1 MSH2 CXCL5 C8B SPINT2 PIP PAPOLA DKK1 EFEMP1 CFB CSF1 C1S CD109 CST3 CALML5 CDSN SEC24A
